Paper: PMC13642789
Gene lists read by software from the paper's tables and supplementary files (Rummagene). Names were converted to human gene symbols, whatever the organism studied; row order is not kept.

Column: Table1.xlsx-S15-Unnamed_1
Genes (197): ABCC4, ABR, ADGRB3, ADGRL3, AFF1, AKAP13, ANKRD44, APBB1IP, APOE, ARHGAP24, ARPP19, ARPP21, ATP1B1, ATP8B4, BLNK, BMP2K, BNC2, CADM2, CALM1, CALM3, CALY, CAPZB, CCK, CHN1, CHRM3, CHST11, CKB, CLU, CMIP, CNTNAP2, CSF1R, CSGALNACT1, CSMD1, CSMD3, CST3, CTNNA2, CYRIB, DIAPH2, DIP2B, DISC1, DLG2, DLGAP1, DNM1, DOCK10, DOCK2, DOCK8, DPP10, DYNLL1, EIF4G3, ELMO1, ENO2, EPB41L2, ERBB4, ETV6, FBXO11, FCHSD2, FGD4, FGF14, FLI1, FMNL3, FOXN3, FOXP2, FTH1, GAB2, GAPDH, GNAQ, GNG3, GPM6A, GRIA2, HDAC9, HS3ST4, HSP90AA1, IFI6, IKZF1, IL1RAPL1, IL6ST, INPP5D, IPCEF1, JAZF1, KALRN, KANSL1, KCNIP4, KCNQ3, LPP, LRCH1, LRP1B, LRRC4C, LRRC7, LRRTM4, LSAMP, LY6H, LYN, MAGI2, MAML2, MAML3, MAP1B, MAP3K5, MAP4K4, MBNL1, MED13L, MERTK, MGAT4A, MT-ATP6, MT-CO1, MT-CO2, MT-CO3, MT-CYB, MT-ND1, MT-ND2, MT-ND3, MT-ND4, MTHFD1L, NAIP, NALF1, NCAM1, NCAM2, NCDN, NKAIN2, NLGN1, NRCAM, NRG3, NRGN, NRXN1, NRXN3, NTM, OPCML, P2RY12, PAG1, PALD1, PCDH9, PCSK1N, PEBP1, PICALM, PKM, PLCG2, PLD3, PPP2R2B, PREX1, PTPRC, PTPRD, PTPRE, PTPRJ, PTPRZ1, RAP1A, RAPGEF1, RBFOX1, RERE, RIMS2, ROBO2, RTN1, RUNX1, SERPINI1, SEZ6L2, SFMBT2, SH3RF3, SLC1A2, SLC22A17, SLC4A7, SLC9A9, SLCO2B1, SMAP2, SNX29, SORL1, SPARCL1, SPRED1, SRGAP1, SRGAP2, SRGAP2B, SRGAP2C, SSH2, ST6GAL1, ST6GALNAC3, STAG1, STMN1, STMN2, STMN4, SUSD6, SYK, SYP, SYT1, TAB2, TBC1D22A, TCF12, THY1, TMEM59L, TUBA1A, TUBA4A, TUBB2A, UBB, UBC, UCHL1, UVRAG, WDFY3, ZFAND3, ZFHX3, ZNF710, ZSWIM6
